Gene lists read by software from the paper's tables and supplementary files (Rummagene). Names were converted to human gene symbols, whatever the organism studied; row order is not kept.

Genes (156): ABL1, ACACA, ACACB, ACAD9, ACADVL, ACSL1, AIFM1, AKAP1, AKT1, ANK2, ANXA6, AP3B1, ARAF, ATG9A, ATP2A1, BCKDHA, BCL2L13, BNIP3L, BOLA1, CAMK2A, CAPN1, CASQ1, CERT1, CHCHD3, CISD1, CKB, CKMT2, COX4I1, CRYAB, CS, CYB5R3, CYC1, DCAF8, DDX21, DMD, DNAJC5, DNM1L, EIF5B, FAM110B, FAM124B, FKBP8, FOXO1, FOXO3, FUNDC2, FYN, GBF1, GHR, GLOD4, GOT2, GRSF1, GSK3A, GSK3B, GSR, GSTP1, HADHA, HK1, HS1BP3, HSP90AA1, HSP90AB1, HSPA1B, HSPA4, HSPA5, HUWE1, ILF3, IMMT, KANK2, KGD4, KIF1B, KLC2, LIG3, LPIN1, MAP2K2, MAPK1, MAPK12, MAPK14, MAPK3, MAPT, MARK2, MAVS, MDH2, ME1, MFF, MPST, MTFR1L, MTHFD1, MTOR, MTUS1, MTX2, MUL1, MYOM2, NDUFA7, NDUFB11, NDUFV1, NDUFV3, NOS1, NR3C1, NRDC, NSUN2, NUDT9, OXR1, PACS2, PALLD, PANK2, PCF11, PDHA1, PDHA2, PDHX, PDZD8, PFDN4, PGRMC1, PHB1, PHB2, PI4K2A, PI4KB, PKM, PLEC, PLIN5, PLN, PPA2, PPP3CC, PRICKLE3, PRKACA, PRKCE, PSMB4, RAB11FIP5, RALBP1, RANBP2, RMDN3, RPS6KB1, SAMM50, SIRT2, SLC25A31, SLC25A4, SLC25A46, SLC8A3, SLIRP, SOD1, SQSTM1, SRC, STOM, SUCLA2, SYNE2, TH, TIMMDC1, TOMM20, TPPP, UBA1, ULK1, UQCRC1, UQCRFS1, URI1, VDAC1, VDAC2, VPS13C, WDR26, YRDC
Column: 40279_2024_2007_MOESM1_ESM.xlsx-Mito_Nuclear_Exercise_Regulated-Mitochondrial_Exercise_Regulated_Phosphoproteins_-_Human

Genes (313): ABCB6, ABL1, ACAA2, ACACA, ACACB, ACAD9, ACADVL, ACO1, ACO2, ACOT2, ACSL1, ADH5, AGMAT, AGPS, AIFM1, AK2, AK3, AKAP1, AKAP8, AKR1B15, AKT1, ALDH5A1, ANK2, ANXA6, AP3B1, APOO, APOOL, ARAF, ARGLU1, ARID4B, ARMCX3, ATG9A, ATP2A1, BAD, BCKDHA, BCKDK, BCL2L11, BCL2L13, BCL2L2, BNIP3, BNIP3L, BOLA1, BRAF, BSG, C1QBP, CAMK2A, CAPN1, CASQ1, CCM2, CERT1, CHCHD3, CIAPIN1, CISD1, CKB, CKMT2, CMC2, COQ7, COX4I1, COX5B, COX7C, COXFA4, CPNE3, CPT1B, CRAT, CRYAB, CS, CYB5R1, CYB5R3, CYC1, CYCS, DBT, DCAF8, DCPS, DDX1, DDX21, DECR1, DHRS2, DLAT, DLD, DLST, DMD, DNAJC5, DNM1L, DOK7, EIF5B, ELAC2, ELK3, ETFA, FAM110B, FAM124B, FASTKD4, FH, FKBP8, FOXO1, FOXO3, FUNDC2, FYN, GBF1, GHR, GIT1, GJA1, GK3, GLOD4, GLRX, GOT2, GPD2, GPN1, GPX1, GRSF1, GSK3A, GSK3B, GSR, GSTP1, GSTZ1, HADHA, HAGH, HAP1, HAT1, HAX1, HEBP2, HIF3A, HK1, HLCS, HS1BP3, HSP90AA1, HSP90AB1, HSPA1A, HSPA1B, HSPA4, HSPA5, HTRA2, HUWE1, IDH1, IDH2, IDH3G, ILF3, IMMT, ISCU, KANK2, KCNJ11, KCNJ8, KGD4, KIF1B, KLC2, LACTB, LIG3, LPIN1, MAOA, MAOB, MAP2K2, MAPK1, MAPK12, MAPK14, MAPK3, MAPT, MARK2, MAVS, MCCC1, MDH2, ME1, MFF, MFN2, MPST, MRPL24, MT-ATP6, MTFR1L, MTHFD1, MTOR, MTUS1, MTX2, MUL1, MYC, MYL10, MYOM2, NBR1, NDUFA1, NDUFA10, NDUFA13, NDUFA3, NDUFA7, NDUFAB1, NDUFB1, NDUFB11, NDUFB4, NDUFB5, NDUFB7, NDUFB8, NDUFS3, NDUFS5, NDUFS7, NDUFV1, NDUFV3, NIF3L1, NMT1, NNT, NOL3, NOL7, NOS1, NOS1AP, NR3C1, NRDC, NSUN2, NTHL1, NUDT9, OPA1, OXR1, P4HA1, PACS2, PALLD, PANK2, PARK7, PARP1, PCF11, PDHA1, PDHA2, PDHX, PDZD8, PFDN4, PGRMC1, PHB1, PHB2, PI4K2A, PI4KB, PKM, PLEC, PLIN5, PLN, PNKP, PPA2, PPIF, PPP2CA, PPP3CC, PPP6C, PRICKLE3, PRKACA, PRKCA, PRKCD, PRKCE, PSEN1, PSMB4, PTGES2, PTPN11, RAB11FIP5, RAD51, RAF1, RALA, RALBP1, RANBP2, RMDN2, RMDN3, RPS6KB1, S100A1, SACS, SAMM50, SCCPDH, SDHA, SDHB, SFN, SIRT1, SIRT2, SLC25A11, SLC25A12, SLC25A3, SLC25A31, SLC25A4, SLC25A46, SLC35F6, SLC8A3, SLC9A1, SLIRP, SNAP23, SOD1, SPATA18, SQSTM1, SRC, STK11, STOM, STOML2, SUCLA2, SUPV3L1, SYNE2, TFRC, TH, TIMM8A, TIMMDC1, TMEM11, TOMM20, TOMM22, TOMM34, TP53BP2, TPPP, TRAK1, TUFM, TXNRD3, UBA1, ULK1, UQCRC1, UQCRC2, UQCRFS1, UQCRH, URI1, USP15, VDAC1, VDAC2, VDAC3, VPS13C, WDR26, XPC, YRDC, YWHAB, YWHAE, YWHAG, YWHAZ
Column: 40279_2024_2007_MOESM1_ESM.xlsx-Mito_Nuclear_Exercise_Regulated-All_Mitochondrial_Phosphoproteins_-_Human

Genes (613): AAAS, AARSD1, ABI1, ABL1, ACACB, ACAD9, ACIN1, ACTG1, ACTN1, ADD1, ADRB2, AGAP1, AGAP2, AGL, AHCTF1, AHNAK, AIFM1, AKAP13, AKAP17A, AKT1, AKT1S1, AKT2, ALDOA, ALKBH5, ALPK3, ALS2, AMFR, ANK1, ANKRD17, ANKRD2, ANXA2, ANXA7, APC, API5, APPL1, ARHGDIA, ARID1A, ARID5B, ARL6IP4, ARRB1, ARVCF, ATF7IP, ATRX, ATXN1, BABAM1, BAG3, BAG4, BAG6, BCAS3, BCL2L13, BCLAF1, BIN1, BIRC6, BLTP1, BMP2K, BNIP3L, BRD4, BRF1, BUD13, CAMK2A, CAMK2D, CAPN3, CASC3, CASZ1, CAV2, CBX1, CBX3, CC2D1B, CCDC124, CCDC86, CCNK, CCNL2, CCNY, CCS, CD2BP2, CDK11B, CDK16, CDK7, CDK9, CDKN1B, CENPV, CFL1, CHAMP1, CHCHD3, CHD1L, CHMP5, CIC, CIRBP, CKB, CLIP1, CLIP4, CLNS1A, CMYA5, CNBP, CNOT12, CNOT4, CPEB3, CPSF4, CPSF7, CRK, CRTC1, CRTC3, CRYAB, CS, CSDC2, CSNK1D, CSNK1E, CSRP3, CTNNB1, CTNND1, CUL4A, CYC1, DAPK2, DCAF6, DCAF8, DCP1A, DCTN4, DDX17, DDX20, DDX3X, DENND4A, DES, DGKD, DGKZ, DIDO1, DIP2B, DKC1, DLG1, DMD, DNAJB2, DNAJB6, DNPH1, DPF2, DST, DUSP26, DUSP3, DYRK1A, EDC4, EEF1D, EEF2, EHD2, EIF3G, EIF4EBP1, EIF4ENIF1, EIF4G1, EML3, ENO1, EPB41, EPN1, EPS15L1, ERCC5, ERG, EYA4, FABP3, FAM53C, FAN1, FGF13, FHL1, FHL3, FHOD1, FILIP1L, FKBP3, FKBP5, FLII, FLNA, FLNB, FOXJ3, FOXK1, FOXO1, FOXO3, FRA10AC1, FSD2, FTH1, FUNDC2, FXR1, FXR2, FYN, G3BP1, GAPDH, GATAD2A, GCFC2, GEMIN5, GHR, GNL1, GPATCH8, GPS1, GSK3A, GSK3B, GSTP1, GTF2F1, HDAC11, HDAC2, HDAC9, HDGF, HDLBP, HEXIM2, HIPK3, HIRIP3, HIVEP2, HMGN1, HMGN3, HNRNPA1, HNRNPA1L2, HNRNPA2B1, HNRNPA3, HNRNPC, HNRNPD, HNRNPK, HNRNPL, HNRNPU, HNRNPUL2, HSP90AA1, HSP90AB1, HSPA1B, HSPA1L, HSPA4, HSPA5, HSPA8, HSPB1, HSPB6, HSPB7, HSPB8, HSPH1, HTATSF1, HTT, HUWE1, HYPK, IGFN1, ILF3, IMPDH2, INPPL1, IRF2BP1, IRF2BP2, IRF2BPL, IRS1, IWS1, JMY, JPH2, KAT7, KDM1B, KHDRBS1, KPNA3, KPNA4, LARP1B, LBR, LDHA, LEO1, LIG3, LIMD1, LIMK1, LMCD1, LMNA, LMO7, LPIN1, LRRFIP1, LUZP1, MAF1, MAGED2, MAP1S, MAP2K2, MAP2K4, MAP3K20, MAP3K7, MAPK1, MAPK12, MAPK14, MAPK3, MAPKAPK2, MAPT, MATR3, MBP, MCC, MCM2, MCRS1, MDFIC, MDH2, MECP2, MEF2A, MEF2D, MEPCE, METTL3, MICAL3, MKNK2, MLF1, MLF2, MLIP, MLXIPL, MORC2, MSH6, MSL3, MTDH, MTOR, MTUS1, MUSTN1, MYCBP2, MYH10, MYH9, MYLK2, MYO18A, MYO18B, MYOZ1, MYPN, N4BP1, NACA, NAP1L4, NBEA, NCBP2, NCK1, NCOA2, NCOR1, NCOR2, NDRG2, NEDD8, NEK7, NELFE, NEMF, NFATC1, NFATC2IP, NFIA, NFIB, NFIC, NFIX, NFX1, NHERF2, NIPBL, NKTR, NME1, NMNAT1, NOAZFP, NOC2L, NONO, NOS1, NOSTRIN, NPAS2, NPEPPS, NPM1, NR3C1, NSFL1C, NSUN2, NUCB1, NUCKS1, NUCLEOLIN, NUMA1, NUP98, OGFR, OPTN, OTUD4, OTUD7B, OXR1, PADI2, PAK2, PALLD, PANK2, PANK4, PARN, PARVA, PBXIP1, PCBP1, PCBP2, PCNP, PCYT1A, PDCD4, PDE4A, PDE4B, PDE4C, PDE4D, PDHA1, PDHA2, PDPK1, PDS5A, PDS5B, PEBP1, PERM1, PFDN4, PFKM, PFN1, PGAM2, PHB2, PHC3, PHF2, PHF6, PIAS1, PIP5K1A, PKM, PKN2, PKP2, PKP4, PLCB3, PML, POGZ, POLM, PPIG, PPM1A, PPP1R16B, PPP1R7, PPP2R5A, PPP2R5D, PPP6R3, PRDX1, PREP, PRKAA1, PRKAA2, PRKAB2, PRKACA, PRKACB, PRKAG2, PRKAG3, PRKCE, PRKRA, PRP4K, PRPF3, PSMA3, PSMB4, PSMB5, PSMB6, PSMD1, PSMD10, PSMD11, PTBP1, PTGES3, PTH1R, PTPN11, PTPN14, PURB, R3HDM2, RABL6, RALBP1, RALY, RANBP10, RANBP9, RBBP6, RBM14, RBM15, RBM20, RBM39, RBM6, RBM8A, RCAN3, RCC1, RCHY1, RERE, RGCC, RGS3, RMDN3, RNF11, RNF34, RNPS1, ROCK2, RPL13, RPL23A, RPLP0, RPS3, RPS6, RPS6KA4, RPS6KB1, RPS6KB2, RRAGC, RRAGD, RRN3, S100A1, SAFB, SART1, SCAF1, SENP7, SERBP1, SERF2, SESN1, SETD2, SF1, SF3A1, SF3B1, SGTA, SH2B1, SH3RF2, SIK2, SIPA1, SIRT2, SKIC2, SLC25A31, SLC7A6OS, SLIRP, SLTM, SLU7, SMARCA2, SMPX, SMTNL1, SMYD1, SNRK, SNRNP70, SNW1, SOD1, SORBS1, SORBS3, SOX6, SPEG, SPEN, SPTBN1, SRPK3, SRRM1, SRRM2, SRRT, SRSF11, SRSF2, SSB, SSH3, STAT5B, STIP1, STK24, STK3, STRN3, STUB1, STYX, SUMO1, SVIL, SYMPK, SYNE1, SYNE2, SYNPO, SYNPO2, SYNPO2L, TAF7, TALDO1, TBC1D1, TCEA3, TCF12, TEAD1, TECR, TERF2IP, TESK1, TESK2, TEX264, TFEB, TH, THOC1, THOC5, THRAP3, TJP1, TJP2, TLE3, TMPO, TNIK, TNNI2, TOP2B, TOR1AIP1, TP53BP1, TPI1, TPPP, TPR, TRA2A, TRA2B, TRAPPC12, TRIM28, TRIM55, TRIM7, TRIOBP, TSC2, TSC22D3, TSC22D4, TXN, TXNL1, UBA1, UBAP2L, UBC, UBE2J1, UBE2O, UBE4B, UBR5, UFL1, UGP2, URI1, USP11, USP24, USP8, USP9X, VCPIP1, VDAC1, VDAC2, VPS4A, WASL, WDR26, WDR37, WDR62, WRNIP1, WTAP, WWP1, WWP2, XRCC1, XRN2, YAP1, YBX1, YBX3, YTHDC1, YTHDC2, YWHAE, YWHAZ, YY1, ZBTB7A, ZC3H12B, ZC3H12C, ZC3H13, ZC3H14, ZC3HAV1, ZC3HC1, ZCCHC8, ZFP36, ZFP36L1, ZNF316, ZNF326, ZNF462, ZNF638, ZNF768, ZNF830, ZYX
Column: 40279_2024_2007_MOESM1_ESM.xlsx-Mito_Nuclear_Exercise_Regulated-Nuclear_Exercise_Regulated_Phosphoproteins_-_Human

Genes (1176): AAAS, AARSD1, ABI1, ABI2, ABL1, ACACB, ACAD9, ACIN1, ACTB, ACTG1, ACTL6A, ACTN1, ACTN4, ADD1, ADNP, ADRB2, ADRM1, AFF1, AGAP1, AGAP2, AGAP3, AGL, AHCTF1, AHNAK, AHNAK2, AIFM1, AKAP13, AKAP17A, AKAP8, AKAP8L, AKT1, AKT1S1, AKT2, AKTIP, ALAD, ALB, ALDOA, ALKBH5, ALPK3, ALS2, AMFR, ANK1, ANKRD17, ANKRD2, ANKRD54, ANP32A, ANXA2, ANXA7, APC, API5, APPL1, APTX, AQP1, ARGLU1, ARHGAP35, ARHGDIA, ARID1A, ARID4B, ARID5B, ARL6IP4, ARMCX3, ARRB1, ARRB2, ARVCF, ASPSCR1, ATAD2B, ATF1, ATF7, ATF7IP, ATN1, ATR, ATRX, ATXN1, ATXN1L, BABAM1, BAG1, BAG3, BAG4, BAG6, BAP1, BASP1, BAZ1A, BCAS3, BCL2L13, BCL3, BCL6, BCL9L, BCLAF1, BIN1, BIRC6, BIVM-ERCC5, BLTP1, BMP2K, BNIP3, BNIP3L, BPTF, BRAF, BRD3, BRD4, BRD7, BRF1, BRWD1, BTF3, BUD13, C1QBP, CACTIN, CAD, CALR, CAMK2A, CAMK2D, CAND2, CAPN3, CASC3, CASP3, CASZ1, CAV2, CBX1, CBX3, CC2D1A, CC2D1B, CCAR2, CCDC124, CCDC86, CCNK, CCNL1, CCNL2, CCNT2, CCNY, CCS, CD2BP2, CDC5L, CDK11B, CDK12, CDK13, CDK14, CDK16, CDK17, CDK18, CDK7, CDK9, CDKN1B, CDYL2, CEBPZ, CENPV, CEP350, CFL1, CHAMP1, CHCHD3, CHD1, CHD1L, CHD2, CHD4, CHID1, CHMP5, CHP1, CHTOP, CIC, CIRBP, CIT, CKB, CLIP1, CLIP2, CLIP4, CLN3, CLNS1A, CMTR1, CMYA5, CNBP, CNOT12, CNOT2, CNOT4, COIL, COPRS, COPS3, COPS4, COPS5, COPS7A, COQ7, CPEB2, CPEB3, CPNE3, CPSF4, CPSF7, CRK, CRTC1, CRTC2, CRTC3, CRYAB, CS, CSDC2, CSNK1A1, CSNK1D, CSNK1E, CSNK1G2, CSNK1G3, CSRP1, CSRP3, CTNNB1, CTNNBL1, CTNND1, CUL3, CUL4A, CUTC, CWC22, CWC25, CYBA, CYC1, CYCS, DAPK2, DAXX, DCAF6, DCAF8, DCP1A, DCP1B, DCPS, DCTN4, DDB2, DDX1, DDX17, DDX20, DDX23, DDX3X, DDX3Y, DDX41, DDX42, DDX51, DECR1, DEK, DENND4A, DES, DFFA, DGKD, DGKZ, DHRS2, DHX33, DIDO1, DIP2B, DKC1, DLC1, DLD, DLG1, DLST, DMAP1, DMD, DNAJB2, DNAJB6, DNAJC2, DNMT3A, DNPH1, DPF2, DPM1, DST, DTD1, DTNB, DTNBP1, DTX3L, DUSP26, DUSP3, DYNC1I1, DYRK1A, DYRK2, EDC4, EDF1, EEF1A1, EEF1D, EEF1G, EEF2, EGFR, EHD2, EIF1, EIF2B5, EIF2S1, EIF3G, EIF3K, EIF4EBP1, EIF4ENIF1, EIF4G1, ELAC2, ELF1, ELK3, EML3, EMX1, ENO1, EPB41, EPN1, EPS15L1, ERBB2, ERCC5, ERG, ETV6, EXO1, EYA1, EYA4, FABP3, FAF1, FAM120B, FAM53B, FAM53C, FAN1, FBP2, FERMT2, FGF13, FH, FHL1, FHL3, FHOD1, FILIP1L, FKBP3, FKBP5, FLCN, FLI1, FLII, FLNA, FLNB, FLT3, FOXJ3, FOXK1, FOXO1, FOXO3, FOXO4, FRA10AC1, FSD2, FTH1, FTO, FUBP1, FUNDC2, FXR1, FXR2, FYN, G3BP1, GAPDH, GAPDHS, GATAD2A, GATAD2B, GCFC2, GEM, GEMIN5, GHR, GJA1, GLRX, GNAS, GNL1, GOT1, GPATCH8, GPBP1L1, GPN1, GPS1, GPX1, GSK3A, GSK3B, GSN, GSTM3, GSTP1, GTF2F1, GTF2I, HABP4, HACE1, HAT1, HBP1, HCFC1, HDAC1, HDAC11, HDAC2, HDAC3, HDAC4, HDAC7, HDAC9, HDGF, HDLBP, HELZ, HEXIM2, HIC1, HINT1, HIPK3, HIRIP3, HIVEP2, HMGA1, HMGB1, HMGN1, HMGN3, HMOX1, HNRNPA1, HNRNPA1L2, HNRNPA2B1, HNRNPA3, HNRNPC, HNRNPD, HNRNPH1, HNRNPK, HNRNPL, HNRNPLL, HNRNPM, HNRNPU, HNRNPUL1, HNRNPUL2, HOXC10, HOXC9, HP1BP3, HSF1, HSP90AA1, HSP90AB1, HSP90B1, HSPA1A, HSPA1B, HSPA1L, HSPA2, HSPA4, HSPA5, HSPA8, HSPB1, HSPB2, HSPB3, HSPB6, HSPB7, HSPB8, HSPH1, HTATSF1, HTRA2, HTT, HUWE1, HYPK, IFI16, IGFN1, IKBKB, IKZF5, ILF3, IMPDH2, INPPL1, INTS3, IRF2BP1, IRF2BP2, IRF2BPL, IRS1, ISCU, ISOC2, IWS1, JMY, JPH2, JUN, JUP, KANK1, KAT6B, KAT7, KATNA1, KDM1A, KDM1B, KDM2B, KDM5A, KDM5C, KHDRBS1, KHSRP, KLF13, KLHL22, KLHL31, KPNA1, KPNA3, KPNA4, LARP1B, LARP7, LATS2, LBH, LBR, LBX1, LDHA, LEO1, LGALS1, LIG3, LIMD1, LIMK1, LMCD1, LMNA, LMNB1, LMO7, LPIN1, LPP, LRP1, LRRFIP1, LTA4H, LUZP1, LYN, MACROD1, MAD1L1, MAF1, MAGED1, MAGED2, MAP1S, MAP2K2, MAP2K4, MAP3K20, MAP3K7, MAPK1, MAPK12, MAPK14, MAPK3, MAPKAPK2, MAPT, MATR3, MBD1, MBLAC1, MBP, MCC, MCM2, MCM8, MCRS1, MDC1, MDFIC, MDH2, MDN1, MECP2, MED1, MED12, MED13L, MEF2A, MEF2C, MEF2D, MEMO1, MEPCE, METTL14, METTL22, METTL3, MGMT, MICAL3, MIER1, MKNK1, MKNK2, MKRN2, MLF1, MLF2, MLIP, MLLT6, MLXIPL, MOB1A, MOB1B, MORC2, MPHOSPH8, MSC, MSH6, MSL3, MTA1, MTDH, MTOR, MTPN, MTUS1, MUSTN1, MVP, MYBBP1A, MYC, MYCBP2, MYH10, MYH9, MYLK2, MYO18A, MYO18B, MYOZ1, MYPN, N4BP1, NAA10, NAA30, NACA, NAP1L4, NBEA, NCBP2, NCK1, NCKIPSD, NCOA1, NCOA2, NCOA7, NCOR1, NCOR2, NDRG1, NDRG2, NDUFA13, NEDD8, NEK1, NEK3, NEK7, NEK9, NELFE, NEMF, NFATC1, NFATC2, NFATC2IP, NFIA, NFIB, NFIC, NFIX, NFRKB, NFX1, NHEJ1, NHERF2, NIF3L1, NIPBL, NKTR, NME1, NME2, NME8, NMNAT1, NOAZFP, NOC2L, NONO, NOS1, NOS1AP, NOS3, NOSIP, NOSTRIN, NPAS2, NPEPPS, NPM1, NR1D1, NR2C2, NR3C1, NR3C2, NRIP2, NSFL1C, NSUN2, NT5C, NTHL1, NUBP1, NUCB1, NUCKS1, NUCLEOLIN, NUFIP2, NUMA1, NUMB, NUP98, OFD1, OGFR, OPTN, OTUB1, OTUD4, OTUD7B, OXR1, PA2G4, PADI2, PAGR1, PAK2, PALLD, PANK2, PANK4, PARG, PARK7, PARN, PARP1, PARVA, PAWR, PBX2, PBXIP1, PCBP1, PCBP2, PCIF1, PCNP, PCYT1A, PDCD4, PDCD5, PDE2A, PDE4A, PDE4B, PDE4C, PDE4D, PDE4DIP, PDHA1, PDHA2, PDIA3, PDLIM2, PDLIM4, PDPK1, PDS5A, PDS5B, PEBP1, PERM1, PFDN4, PFKM, PFKP, PFN1, PGAM2, PGD, PHB2, PHC3, PHF2, PHF3, PHF6, PHF8, PHIP, PIAS1, PIP5K1A, PITX3, PKM, PKN1, PKN2, PKP2, PKP4, PLCB3, PLEKHF1, PML, PNKP, POGZ, POLH, POLM, POLR2A, PPAN, PPIG, PPIL4, PPM1A, PPP1CA, PPP1CB, PPP1R10, PPP1R16B, PPP1R7, PPP2CA, PPP2R5A, PPP2R5C, PPP2R5D, PPP2R5E, PPP6R1, PPP6R2, PPP6R3, PRCC, PRDX1, PREP, PRICKLE1, PRKAA1, PRKAA2, PRKAB1, PRKAB2, PRKACA, PRKACB, PRKAG2, PRKAG3, PRKCA, PRKCD, PRKCE, PRKD2, PRKDC, PRKRA, PRMT1, PROX1, PRP4K, PRPF3, PRPF31, PRPF38A, PRPF6, PRR12, PSEN1, PSEN2, PSIP1, PSMA1, PSMA2, PSMA3, PSMA4, PSMA5, PSMA6, PSMA7, PSMB1, PSMB10, PSMB4, PSMB5, PSMB6, PSMD1, PSMD10, PSMD11, PSMD13, PSMD2, PSMD3, PTBP1, PTGES2, PTGES3, PTH1R, PTK2, PTMS, PTPN11, PTPN12, PTPN14, PTPN23, PURA, PURB, PWP1, PYGO2, QKI, QTRT1, R3HDM2, RAB2A, RABL6, RAD23A, RAD51, RAF1, RALBP1, RALGAPA1, RALGAPA2, RALY, RAN, RANBP10, RANBP9, RAVER1, RB1, RBBP6, RBL2, RBM10, RBM14, RBM15, RBM15B, RBM20, RBM26, RBM27, RBM39, RBM4, RBM5, RBM6, RBM8A, RBMX, RBMX2, RCAN3, RCC1, RCHY1, RCOR1, RERE, REXO1, RFX5, RGCC, RGS3, RIOK2, RMDN3, RNF11, RNF113A, RNF169, RNF20, RNF25, RNF34, RNPS1, ROCK2, RPL10A, RPL13, RPL17, RPL22, RPL23A, RPL27, RPLP0, RPRD1B, RPS2, RPS25, RPS3, RPS3A, RPS6, RPS6KA4, RPS6KB1, RPS6KB2, RPS9, RRAGC, RRAGD, RREB1, RRN3, RRP12, RSBN1, RSF1, RUFY2, S100A1, S100A11, S100A13, S100A9, SAC3D1, SACS, SAFB, SAFB2, SAMD1, SAMD4B, SAMSN1, SAP130, SAP30BP, SART1, SCAF1, SCAF4, SCAF8, SCCPDH, SDE2, SENP7, SERBP1, SERF2, SESN1, SET, SETD2, SETD7, SF1, SF3A1, SF3B1, SF3B2, SFN, SFSWAP, SGTA, SH2B1, SH3BP4, SH3RF2, SIK2, SIN3A, SIPA1, SIRT1, SIRT2, SIRT6, SIX1, SKIC2, SKIL, SKP1, SLC25A11, SLC25A31, SLC7A6OS, SLIRP, SLTM, SLU7, SMARCA2, SMARCA4, SMARCC1, SMC3, SMG1, SMG7, SMPX, SMTNL1, SMYD1, SMYD2, SND1, SNIP1, SNRK, SNRNP70, SNW1, SOD1, SORBS1, SORBS2, SORBS3, SOX6, SP100, SP110, SPEG, SPEN, SPTBN1, SRF, SRFBP1, SRPK1, SRPK2, SRPK3, SRRM1, SRRM2, SRRT, SRSF1, SRSF10, SRSF11, SRSF2, SRSF4, SRSF7, SSB, SSH3, SSRP1, STAG1, STAT5A, STAT5B, STIP1, STK11, STK24, STK3, STK38, STOX1, STRADB, STRIP1, STRN3, STUB1, STYX, SUDS3, SUGT1, SUMO1, SUPT5H, SUPV3L1, SVIL, SYAP1, SYMPK, SYNE1, SYNE2, SYNPO, SYNPO2, SYNPO2L, TADA3, TAF12, TAF3, TAF7, TALDO1, TBC1D1, TBX2, TBX3, TCEA1, TCEA3, TCEAL1, TCEAL3, TCEANC, TCF12, TEAD1, TEAD3, TECR, TERF2IP, TESK1, TESK2, TEX264, TFEB, TFPT, TFRC, TH, THOC1, THOC5, THRAP3, TJP1, TJP2, TJP3, TLE3, TLE4, TMF1, TMPO, TMSB4X, TNFAIP1, TNFAIP3, TNIK, TNNI2, TOB1, TOB2, TOMM34, TOP2B, TOR1AIP1, TOX4, TP53BP1, TP53BP2, TP53RK, TPI1, TPPP, TPR, TRA2A, TRA2B, TRAK1, TRAPPC12, TRIM24, TRIM28, TRIM47, TRIM55, TRIM7, TRIOBP, TRIP12, TSC1, TSC2, TSC22D1, TSC22D3, TSC22D4, TSNAX, TTLL12, TUBA1A, TUBB, TUBB4B, TXN, TXNL1, U2AF2, UACA, UBA1, UBA52, UBAP2L, UBC, UBE2D1, UBE2J1, UBE2O, UBE2V1, UBE4B, UBR5, UBTFL1, UBXN1, UBXN2B, UBXN6, UCKL1, UFL1, UGP2, UPF1, URI1, USB1, USF1, USP10, USP11, USP14, USP15, USP16, USP24, USP35, USP36, USP39, USP40, USP42, USP47, USP5, USP7, USP8, USP9X, UTP3, VCPIP1, VDAC1, VDAC2, VDAC3, VPS4A, VRK3, WAC, WASL, WBP4, WDR11, WDR26, WDR33, WDR37, WDR4, WDR62, WDR70, WDR77, WEE1, WIZ, WRNIP1, WTAP, WWP1, WWP2, WWTR1, XPC, XRCC1, XRCC6, XRN1, XRN2, YAF2, YAP1, YBX1, YBX3, YTHDC1, YTHDC2, YWHAB, YWHAE, YWHAZ, YY1, ZBTB16, ZBTB20, ZBTB38, ZBTB47, ZBTB49, ZBTB7A, ZBTB9, ZC3H12B, ZC3H12C, ZC3H13, ZC3H14, ZC3H15, ZC3H6, ZC3HAV1, ZC3HC1, ZCCHC8, ZFP36, ZFP36L1, ZFP36L2, ZFP91, ZFPM2, ZFR, ZHX2, ZHX3, ZIC5, ZKSCAN1, ZMYND11, ZMYND8, ZNF219, ZNF225, ZNF316, ZNF326, ZNF354B, ZNF362, ZNF423, ZNF462, ZNF567, ZNF579, ZNF592, ZNF609, ZNF638, ZNF652, ZNF672, ZNF768, ZNF784, ZNF830, ZYX
Column: 40279_2024_2007_MOESM1_ESM.xlsx-Mito_Nuclear_Exercise_Regulated-All_Nuclear_Phosphoproteins_-_Human

Genes (10): DCAF8, GPATCH8, ITSN1, MTOR, PHB2, PLEC, SLC25A4, SLC25A5, SMC3, TOMM70
Column: 40279_2024_2007_MOESM1_ESM.xlsx-Mito_Nuclear_Exercise_Regulated-Mitochondrial_Exercise_Regulated_Phosphoproteins_-_Mouse

Genes (223): ABCC9, ACACA, ACACB, ACADL, ACLY, ACO2, ACYP2, AGPS, AIFM1, AK2, AKAP1, AKT1, AKT2, ALDOA, ALPL, ANK2, ANXA6, AP2M1, AP3B1, APEX1, ARAF, ARGLU1, ARMC10, ATAD1, ATG9A, ATIC, ATP2A1, ATP5F1A, BAD, BCKDHA, BCKDK, BCL2L13, BNIP3, BOLA1, CASP8AP2, CASQ1, CAV1, CAVIN1, CFH, CHCHD2, CHCHD3, CHCHD6, CKMT2, CLTC, COMT, COQ9, COX4I1, COX6B1, COX7C, CPT1B, CRYAB, CS, CYB5R1, CYBA, CYC1, CYCS, DBI, DCAF8, DDX21, DLAT, DNM1L, DPYSL2, DUS2, EEFSEC, EIF5B, FAM110B, FOXO3, FTH1, GAPDH, GBF1, GOT2, GPAM, GPD1, GPN1, GRK2, GSK3A, GSK3B, GSTP1, HADH, HADHA, HK2, HLCS, HNRNPK, HSP90AA1, HSP90AB1, HSPA4, HSPA5, HSPB7, HTRA2, HUWE1, IDH1, IDH2, ILF3, IMMT, ISCA1, KANK2, KCNJ11, KCNJ8, KCNMA1, KGD4, KIF1B, KLC2, LDHA, LDHB, LIG3, LIPE, LPIN1, MACROD1, MAP2K2, MAPK1, MAPK12, MAPK14, MAPK3, MAVS, MCAT, MDH1, MDH2, ME1, MFF, MFN2, MICOS10, MIEF1, MLXIP, MRPS28, MSRB3, MTFR1L, MTOR, MTUS1, MYH6, NADK2, NAXD, NDUFB10, NDUFB5, NDUFB7, NDUFS5, NEFH, NME1, NME2, NOL3, NOS1, NOS3, NR3C1, NSUN2, OCIAD1, P2RY2, PACS2, PALLD, PARK7, PDHA1, PDHX, PEBP1, PGRMC1, PHB1, PHB2, PI4K2A, PI4KB, PKM, PLIN5, PLN, PNPLA8, PPP1CC, PRDX1, PRICKLE3, PRKACA, PRKCA, PRKCD, PRKCE, PRKN, RAB11FIP5, RAF1, RALBP1, RANBP2, REEP1, RIPK1, RMDN3, RPL34, RPS3, RPS6KB1, SAMM50, SCCPDH, SDHAF4, SH3BP5, SIRT2, SLC16A1, SLC25A11, SLC25A12, SLC25A4, SLC25A5, SLC9A1, SLIRP, SNAP23, SND1, SOD1, SPHK2, SQSTM1, STK11, STXBP1, SUCLA2, TARDBP, TBC1D15, TH, TOMM20, TOMM34, TOMM70, TPPP, TUFM, TXNRD3, UBA1, UBB, UQCRC1, UQCRC2, UQCRFS1, UQCRH, URI1, USP15, VDAC1, VDAC2, VDAC3, WDR26, XPC, YWHAE, YWHAZ, ZDHHC8
Column: 40279_2024_2007_MOESM1_ESM.xlsx-Mito_Nuclear_Exercise_Regulated-All_Mitochondrial_Phosphoproteins_-_Mouse

Genes (279): ABCF1, ACIN1, ACTL6A, ADD1, AFF4, AGAP1, AGFG1, AHNAK, AKAP13, AKT1, AKT1S1, ALDOA, ALPK3, ALS2, ANKRD2, APPL1, ARHGDIA, ARRB1, ASB10, ASB3, ATF7IP, ATP2B1, ATRX, ATXN1, BAG3, BCL6, BCLAF1, BIN1, BUD13, CAPN3, CASP12, CC2D1A, CCNY, CDKN1B, CFL2, CHAMP1, CHCHD2, CIC, CLCC1, CMTR1, CMYA5, CNBP, CNOT12, CPEB3, CPEB4, CPSF7, CREBBP, CRYAB, CSNK1E, CSRP3, CTNND1, DCAF6, DDX17, DDX21, DDX3X, DES, DFFA, DLG1, DMD, DNAJC2, DPF2, DST, EEF2, EIF4EBP1, EIF4ENIF1, EIF4G1, EPB41, FABP3, FAF1, FHOD1, FILIP1L, FOXO4, FXR1, FXR2, GAPDH, GATAD2B, GNL1, GOT1, GPKOW, GPS1, HDLBP, HECTD1, HIPK3, HIVEP2, HNRNPA1, HNRNPA3, HNRNPC, HNRNPD, HNRNPK, HP1BP3, HSPB1, HSPB6, HSPB7, HSPB8, HTATSF1, HUWE1, ILF3, IRF2BP2, IRF2BPL, IRS1, ITSN1, JMY, JPH2, KAT7, KLHL22, KLHL41, LARP7, LEMD2, LMNA, LPIN1, MAF1, MAP1S, MAP2K6, MAPK1, MAPK14, MAPKAPK2, MAPT, MATR3, MECP2, MEF2C, MEF2D, MICAL3, MKRN2, MLF1, MLXIP, MTA1, MTA2, MTDH, MTOR, MVB12A, MYCBP2, MYH9, MYLK2, MYOZ1, MYPN, NACA, NAP1L4, NDRG1, NDRG2, NEDD4, NEFH, NEK3, NFATC1, NFIA, NFIB, NFIX, NFX1, NME2, NOP58, NPM1, NUFIP2, NUMA1, NUP155, OBSCN, OSBP, OSBPL6, PABIR1, PAK2, PALLD, PCYT1A, PDCD4, PDE4A, PDS5B, PERM1, PFKM, PGAM2, PHC3, PHF2, PKM, PKN2, PLEKHA1, PNN, PNPLA7, POLR2A, PPHLN1, PPIG, PPP2R5A, PPP2R5C, PRKAA1, PRKAA2, PRKAB2, PRKCA, PRKCD, PRKCE, PRKCQ, PRPF3, PRX, PSMD1, PSMD2, RANBP10, RANBP3, RB1CC1, RBM20, RBM25, RBM39, RBMX, RBMXL1, RGCC, RNMT, RPL23A, RPS6, RPS6KA3, RPS6KB2, RRAGC, RRAGD, SERBP1, SFN, SGTA, SH3RF2, SIK2, SLC25A4, SLTM, SMARCC1, SORBS1, SORBS3, SPEG, SPTBN1, SQSTM1, SRRM1, SRRM2, STRN3, SUFU, SUN2, SVIL, SYMPK, SYNPO, SYNPO2, SYNPO2L, TACC2, TBC1D1, TBX15, TCEA3, TDRP, TEX2, TFEB, THOC2, THOC5, THRAP3, TJP1, TMEM38A, TMPO, TNNI2, TOE1, TOP2B, TOR1AIP1, TPI1, TRIM28, TSC22D4, TTF2, TTN, TXNRD3, U2AF2, UBE2O, UBR4, UBR5, UBXN1, UBXN6, UGP2, URI1, USP15, USP16, USP24, USP39, USP47, VAPA, VIM, VPS4B, WWP2, YAP1, YBX1, YTHDC1, ZBTB20, ZC3H13, ZC3H14, ZC3H18, ZC3HC1, ZFP36, ZFP36L1, ZYX
Column: 40279_2024_2007_MOESM1_ESM.xlsx-Mito_Nuclear_Exercise_Regulated-Nuclear_Exercise_Regulated_Phosphoproteins_-_Mouse

Genes (818): AAAS, ABCF1, ABI1, ACACB, ACIN1, ACTL6A, ACTN1, ACTR8, ADD1, ADRB2, AFF4, AGAP1, AGAP3, AGFG1, AGL, AHNAK, AIFM1, AIMP2, AK2, AKAP13, AKT1, AKT1S1, AKT2, AKTIP, ALKBH5, ALPK3, ALS2, AMFR, ANGPT4, ANK1, ANKRD17, ANKRD2, ANP32A, ANXA6, APC, APEX1, API5, APOBEC2, APPL1, AQP1, ARFGEF1, ARHGAP35, ARHGDIA, ARID1A, ARID1B, ARNT, ARRB1, ARVCF, ASB10, ASPSCR1, ATF7IP, ATP5F1A, ATRX, ATXN1, ATXN2L, BAG3, BAG6, BASP1, BAZ1B, BCAS3, BCL6, BCL9L, BCLAF1, BICD2, BIN1, BNIP3, BRAT1, BRD3, BRF1, BTF3, BUD13, CACTIN, CAD, CAMK2D, CAND2, CAPN3, CASC3, CASP12, CASP8AP2, CAST, CASZ1, CAV2, CAVIN1, CBX3, CC2D1A, CC2D1B, CCDC124, CCDC86, CCNK, CCNL1, CCNL2, CCNY, CCS, CD2BP2, CDC26, CDK12, CDK16, CDK17, CDK18, CDK7, CDK9, CDKN1B, CENPA, CEP350, CETN2, CFH, CFL1, CFL2, CHAMP1, CHCHD2, CHCHD3, CHD1, CHD8, CIC, CLASRP, CLCC1, CLIP1, CLIP2, CLIP4, CLK3, CMPK1, CMTR1, CMYA5, CNBP, CNOT12, CNOT4, COIL, CPEB2, CPEB3, CPEB4, CPSF7, CREBBP, CRTC1, CRTC2, CRTC3, CRYAB, CSNK1D, CSNK1E, CSNK2B, CSRP1, CSRP3, CSTF3, CTBP2, CTDP1, CTNNA2, CTNNB1, CTNND1, CTR9, CUL4A, CUX1, CWC22, CYBA, CYCS, DAG1, DAPK2, DBI, DBR1, DCAF6, DCAF8, DCUN1D2, DDX17, DDX21, DDX23, DDX3X, DDX51, DES, DFFA, DIP2B, DKC1, DLC1, DLG1, DMD, DNAJB2, DNAJC2, DNAJC21, DNM2, DNMT3A, DPF2, DST, DTD1, DYRK1B, DYRK2, DYSF, EDC4, EEF1A1, EEF1A2, EEF1D, EEFSEC, EI24, EIF3A, EIF3G, EIF4EBP1, EIF4ENIF1, EIF4G1, EML3, ENOPH1, EP300, EPB41, EPN1, EPS15L1, ERCC5, EYA1, EYA4, FABP3, FAF1, FAM120A, FAM53B, FAM53C, FBP2, FGF13, FHL1, FHL3, FHOD1, FILIP1L, FIP1L1, FKBP3, FLCN, FLNA, FOXK1, FOXO3, FOXO4, FRMD8, FXR1, FXR2, FYTTD1, G3BP1, GAPDH, GATAD2B, GEM, GEMIN5, GLYR1, GNL3, GPKOW, GPN1, GPS1, GRK2, GSK3A, GSK3B, GSTP1, GTF2I, H3-5, HDAC1, HDAC2, HDAC4, HDAC5, HDAC6, HDAC7, HDAC9, HDGF, HDGFL2, HDLBP, HELZ, HEXIM1, HINT1, HIPK3, HIVEP2, HMGA1, HMGB1, HMGN1, HMGN3, HNRNPA1, HNRNPA2B1, HNRNPA3, HNRNPC, HNRNPD, HNRNPH1, HNRNPK, HNRNPU, HNRNPUL1, HNRNPUL2, HP1BP3, HSP90AA1, HSP90AB1, HSPA4, HSPA4L, HSPA5, HSPA8, HSPB1, HSPB3, HSPB6, HSPB7, HSPB8, HSPH1, HTATSF1, HTRA2, HTT, HUWE1, HYPK, IGF2R, IGFN1, ILF3, INO80C, INTS1, IQSEC1, IRF2BP1, IRF2BP2, IRF2BPL, IRS1, ITPR3, ITSN1, IVNS1ABP, IWS1, JAK2, JMY, JPH2, JPT1, JUP, KANK1, KAT7, KHDRBS1, KHSRP, KLF3, KLHL22, KMT2D, KMT5A, KPNA1, KPNA3, KXD1, LARP7, LBH, LBR, LEMD2, LEO1, LGALS1, LIG3, LIMD1, LIMD2, LIPE, LMNA, LMNB1, LMNB2, LPIN1, LRP1, LRRFIP1, LUC7L2, LUC7L3, LUZP1, MACROD1, MAF1, MAP1S, MAP2K2, MAP2K4, MAP2K6, MAP3K20, MAPK1, MAPK12, MAPK14, MAPK3, MAPKAP1, MAPKAPK2, MAPKBP1, MAPT, MARK2, MATR3, MBP, MCM2, MCRIP2, MECP2, MED12, MED19, MEF2A, MEF2C, MEF2D, MEPCE, METTL22, METTL3, MICAL3, MKNK2, MKRN2, MLF1, MLF2, MLLT1, MLLT6, MLXIP, MLXIPL, MOB1A, MOB1B, MSL3, MTA1, MTA2, MTDH, MTOR, MTPN, MTUS1, MVB12A, MYBBP1A, MYCBP2, MYCT1, MYH9, MYLK2, MYOF, MYOZ1, MYPN, NAA10, NACA, NAMPT, NAP1L4, NCK1, NCOA5, NCOR1, NCOR2, NDRG1, NDRG2, NEFH, NEK1, NEK9, NELFA, NF1, NFATC1, NFATC2, NFIA, NFIB, NFIC, NFIX, NFX1, NFYA, NIPBL, NME1, NME2, NOL9, NOLC1, NOP56, NOP58, NOS1, NOS3, NPM1, NR3C1, NRBF2, NSFL1C, NSUN2, NUCB1, NUCKS1, NUDC, NUFIP2, NUMA1, NUMB, NUP107, NUP155, NUP214, NUP98, OBSCN, OPTN, OSBPL3, OSBPL6, OTUD7B, PABIR1, PADI2, PAK2, PALLD, PANK4, PARK7, PARVA, PATL1, PBX2, PBXIP1, PCBP1, PCBP2, PCIF1, PCNP, PCYT1A, PDCD4, PDCD5, PDE4A, PDE4D, PDE4DIP, PDGFRA, PDLIM4, PDPK1, PDS5B, PERM1, PEX19, PFKM, PGAM1, PGAM2, PGRMC2, PHB1, PHC3, PHF2, PIAS1, PIP5K1A, PITPNA, PITPNC1, PKIA, PKM, PKN1, PKN2, PKP4, PLCB3, PLEKHA1, PLEKHA2, PLPP7, PML, PNISR, PNN, POGZ, POLDIP3, POLL, POLR2A, PPHLN1, PPIG, PPP1CC, PPP1R11, PPP1R13B, PPP1R7, PPP1R9B, PPP2R5A, PPP2R5B, PPP2R5C, PPP2R5D, PPP2R5E, PPP6R1, PPP6R2, PPP6R3, PRDX1, PRICKLE1, PRKAA1, PRKAA2, PRKAB1, PRKAB2, PRKACA, PRKACB, PRKCA, PRKCD, PRKCE, PRKCQ, PRKD2, PRKN, PRKRA, PRP4K, PRPF3, PRPF38A, PRPF40B, PRRC2A, PRX, PSIP1, PSMA3, PSMA5, PSMB5, PSMC1, PSMD1, PSMD2, PSMD4, PSMD9, PTGES3, PTMS, PTPN12, PTPN14, PTPN23, PURA, PURB, PURG, PVALB, PWP1, R3HDM2, RAB3IP, RAD23A, RAF1, RALBP1, RALGAPA1, RALY, RANBP10, RANBP2, RANBP3, RAVER1, RB1CC1, RBBP6, RBM10, RBM12, RBM14, RBM15, RBM15B, RBM17, RBM20, RBM25, RBM26, RBM39, RBMX, RBMXL1, RCC1, RERE, RGCC, RGS3, RMDN3, RNMT, ROCK2, RPL23A, RPL30, RPL4, RPRD1B, RPS27A, RPS3, RPS6, RPS6KA3, RPS6KA4, RPS6KB1, RPS6KB2, RRAGC, RRAGD, RRP1, SAFB, SAP130, SCAF1, SCAF8, SDE2, SERBP1, SETD3, SF3B1, SFN, SFR1, SGTA, SH2B1, SH3RF2, SIK2, SIRT2, SKP1, SLIRP, SLTM, SLU7, SMARCA2, SMARCA4, SMARCA5, SMARCC1, SMARCC2, SMC3, SMCR8, SMPX, SMTNL1, SMYD1, SMYD2, SND1, SNIP1, SNRK, SNRNP200, SNRNP70, SNW1, SOD1, SON, SORBS1, SORBS3, SORT1, SOX6, SPECC1, SPEG, SPEN, SPHK2, SPTBN1, SQSTM1, SRF, SRP14, SRPK1, SRPK2, SRPK3, SRRM1, SRRM2, SRRT, SRSF1, SRSF10, SRSF2, SRSF4, SRSF6, SRSF7, SRSF9, SSH3, STIP1, STK11, STK39, STRADB, STRIP1, STRN3, STUB1, STXBP1, SUDS3, SUFU, SUGP2, SUMO1, SUN2, SVIL, SYAP1, SYMPK, SYNE1, SYNPO, SYNPO2, SYNPO2L, TAB1, TAB2, TACC2, TAF12, TARDBP, TBC1D1, TBX15, TCEA1, TCEA3, TCEAL5, TCF12, TCOF1, TDRP, TEX2, TFEB, TFIP11, TFPT, TGFB1I1, TH, THOC1, THOC2, THOC5, THRAP3, TJP1, TJP2, TLE3, TLE4, TMEM109, TMEM201, TMEM38A, TMPO, TMSB4X, TMUB1, TNFAIP3, TNIK, TNIP1, TNNI2, TOE1, TOP1, TOP2B, TOR1AIP1, TPI1, TPPP, TPR, TRA2A, TRA2B, TRAF7, TRAPPC12, TRIM24, TRIM28, TRIM47, TRIP12, TSC1, TSC2, TSC22D1, TSC22D4, TTF2, TTLL12, TTN, TXLNG, TXNRD3, U2AF2, U2SURP, UBA1, UBA52, UBAP2, UBAP2L, UBB, UBC, UBE2E3, UBE2J1, UBE2O, UBE2V1, UBE4B, UBR4, UBR5, UBXN1, UBXN6, URI1, USP10, USP15, USP16, USP2, USP24, USP39, USP4, USP45, USP47, USP5, USP8, VAPA, VCP, VCPIP1, VIM, VLDLR, VPS4A, VPS4B, VRK3, WAC, WAPL, WASL, WDR26, WDR33, WDR37, WDR77, WDTC1, WIZ, WRNIP1, WWP1, WWP2, WWTR1, XPC, XRCC1, XRN2, YAF2, YAP1, YBX1, YBX2, YBX3, YTHDC1, YWHAE, YWHAZ, ZBTB20, ZBTB7A, ZC3H13, ZC3H14, ZC3H18, ZC3H4, ZC3H6, ZC3HC1, ZFP36, ZFP36L1, ZFR, ZRANB2, ZYX
Column: 40279_2024_2007_MOESM1_ESM.xlsx-Mito_Nuclear_Exercise_Regulated-Nuclear_Background_-_Mouse

Paper: PMC11127882 (part 1 of 2)
